Paper: PMC6412087
Source: Rummagene, which extracts columns of genes from supplementary tables. Genes are given as human symbols even where the study used another organism, and not in the table's order.

Column: mmc1.docx-2-genelist
Caption: Supplementary material
Genes (129): RAC1, TGFB2, HNF4G, IRF5, MAPT, HNF4A, MAP2K1, SSTR1, OBP2A, CCL13, CCL18, GRB2, VIPR2, PAEP, TNFRSF4, AVP, ALB, SST, MSR1, HSPA4, ARTN, BMP2, FGFR2, C5AR1, TRHR, GHRH, PPP3R1, PTGFR, NFATC3, CYSLTR2, BMP15, CORT, HDGFL3, BMP7, CALR, PSMC2, VDR, FGF14, PMCH, MIF, PSMD11, CXCL9, LBP, EGFR, HLA-DOB, EDNRB, TNFSF11, ESM1, FGF9, AMBN, ENG, CMKLR1, AKT2, NR0B1, PSMD4, PPP3CA, IL12RB2, DMBT1, NAMPT, S100A5, DKK1, FGF18, CYSLTR1, B2M, AQP9, SOS1, CYLD, CCR9, BMP8B, NLRX1, TGFBR2, TNFRSF9, CBL, TSHR, MASP1, MPL, DES, ANOS1, RXRB, ADIPOR2, GLP1R, IL17A, CDC42, CD1B, MYDGF, FAS, TMSB4Y, NFKB1, HGF, PI3, CRHR1, EREG, TNFRSF10D, TRIM27, PYY, TRH, PGLYRP1, FGF7, ACVR2B, AVPR1B, SEMA4G, EPOR, CD3G, PTPN11, F2R, FGFR4, BIRC5, MMP9, ESRRB, GDF11, FURIN, SORT1, RNASE2, TNFRSF8, CCR7, ESR2, PTGER2, KRAS, JUN, PPARA, RARG, FABP7, CXCL13, TGFA, CX3CR1, PDGFA, STAB2, IL6R, LTBP1
